Paper: PMC11973456
Gene lists read by software from the paper's tables and supplementary files (Rummagene). Names were converted to human gene symbols, whatever the organism studied; row order is not kept.

Column: Table1.xlsx-Primer_information-Supplementary_Table_1_List_of_primer_antibody_and_reagent_information_Primer
Genes (30): ADAMTS19 ATG13 BCAT2 BCL2 CANX CCDC170 DACH1 EIF4E ELOVL2 ERBB4 ESR1 FXR1 GAPDH GFRA1 GPX4 GREB1 KITLG MALRD1 MAPK8IP2 MEIS3 NELL2 PCDH19 RAMP1 SARAF STMN3 SUCLA2 TFF1 TMTC3 ZBTB10 ZNF664
